Paper: PMC8491387
Gene lists read by software from the paper's tables and supplementary files (Rummagene). Names were converted to human gene symbols, whatever the organism studied; row order is not kept.

Column: 12864_2021_Article_7997.nxml--Gene
Caption: Tables 3 and **4**  Top 5 SNPs explaining the largest phenotypic variance for immune relevant traits identified by GWAS in Large WhiteFHOD3HNRNPUBCAS1ZZEF1INSYN2A, DOCK1AKAP3FGF6KANK1RGS3ATP6V1G1PDE10AENSSSCG00000042450CBLBCLYBLENSSSCG00000043500
Genes (12): FGF6, BCAS1, ATP6V1G1, RGS3, ZZEF1, AKAP3, FHOD3, HNRNPU, CBLB, PDE10A, CLYBL, KANK1

Column: 12864_2021_7997_MOESM2_ESM.xls-LW_Anhang-Genes
Caption: variance. A complete list of significant SNPs is given in Additional files 1 and **2**  Additional file 2 Complete GWAS results in Large White. Significant SNPs in Large White associated with immune relevant traits identified by GWAS. MCHC: Mean corpuscular haemoglobin concentration, IFN: Interferon, IL: Interleukin, TNF: Tumor necrosis factor, SSC: Sus Scrofa Chromosome, MAF: Minor allele frequency, *: genome-wide significance, adj. p-value: adjusted p-value after Bonferroni correction, B5: Additionally significant after Bonferroni correction with adjusted p-value <0.05, B10: Additionally significant after Bonferroni correction with adjusted p-value <0.1
Genes (49): ROBO1, MEI4, ALCAM, CRYBG3, CLYBL, RGS3, EPHA6, DCBLD2, ADSS2, EPHA3, TOMM70, ADGRG7, FBN1, CBLB, BCAS1, NSUN3, RABEP1, DESI2, ABI3BP, VGLL3, ATP6V1G1, BMPER, DOCK1, POU1F1, ZZEF1, TEX48, COL8A1, CPOX, SENP7, IMPG2, MYO1E, CADM2, PCNP, PTPRE, FGF6, HTR1F, ZPLD1, FHOD3, RFTN1, DYDC1, CMSS1, KANK1, TMEM45A, PDE10A, CASR, AKAP3, HNRNPU, RBMS3, PITPNM3

Column: 12864_2021_7997_MOESM1_ESM.xls-LR_Anhang-Genes
Caption: the phenotypic variance. A complete list of significant SNPs is given in Additional files **1**  Additional file 1 Complete GWAS results in Landrace. Significant SNPs in Landrace associated with immune relevant traits identified by GWAS. MCHC: Mean corpuscular haemoglobin concentration, IL: Interleukin, SSC: Sus Scrofa Chromosome, MAF: Minor allele frequency, *: genome-wide significance, adj. p-value: adjusted p-value after Bonferroni correction, B5: Additionally significant after Bonferroni correction with adjusted p-value <0.05, B10: Additionally significant after Bonferroni correction with adjusted p-value <0.1
Genes (68): ITPR2, PAX3, TBC1D10A, EVI5, SFI1, ERBB4, MTMR3, VWC2L, SF3A1, LIF, ZNRF3, EWSR1, MAP2, SOX5, LPO, DIPK1A, ADAM23, TBX18, EIF4ENIF1, ANO5, CMKLR1, PER1, SCPEP1, TNS1, BCAT1, GRIN2B, IKZF2, KCNE4, TTC28, MTF2, TMEM107, EPB41L1, GAL3ST1, TUBD1, DYTN, SCN8A, LRRC75A, TCN2, PIK3R5, AP1B1, SLC5A10, ACSL3, OSBP2, SGSM1, C17orf67, ANKFN1, DEPDC5, SLC47A1, NELL1, MN1, KERA, HORMAD2, WSCD2, BCAS3, OSER1, VMP1, SPAG16, COIL, NEFH, PITPNB, ZNF287, CTC1, SGPP2, ASCC2, DLGAP4, PARD3B, MEOX1, EPHA4
